Paper: PMC10164759 (part 2 of 4)
Gene lists read by software from the paper's tables and supplementary files (Rummagene). Names were converted to human gene symbols, whatever the organism studied; row order is not kept.

Column: mmc1.xlsx-Sheet1-Unnamed_0
Genes (2224): PARVA, NKG7, DDX53, ADCYAP1, SELENOS, RAB13, LAD1, ERH, BID, PTPN12, RSU1, SOD3, HS6ST1, GNA15, CLEC2B, GADD45B, PCOLCE, ST13, DAB2, ZBTB38, CANX, DYNLRB1, PTPRE, S100A13, PIK3C2A, CD7, DDX18, NUCLEOLIN, ZNF706, ERC2, MT-ND1, COX6B1, NAAA, TCEA1, HSPA5, IFNG, FAS, TMPRSS11D, CTSB, MT-ND2, SLC7A5, AKAP13, SDC1, PERP, FAM3D, FBLN2, SNX10, SLC44A1, DEFB1, GNAI2, NPDC1, ATP5MC2, NFKB1, PPT1, TSPAN4, TIE1, COL18A1, TCEAL8, RPL39, HNRNPA1, MAFF, SOX21, SIX4, NPM1, TUBA1C, PTGER4, JCHAIN, LBH, SEC31A, LEPROT, SERPINA1, RPL12, SPINT1, OLR1, UCHL1, ODAM, H1-4, C1S, CPNE1, RPL7A, RPS13, LGALS13, CSF2RA, CENPF, MYL12B, ZNF750, PALMD, HTRA3, SMC3, ARHGEF11, CCND1, EVI2B, PFN1, PLS3, KANK2, TRIP11, GOLGA2, CEACAM6, FXR1, LOXL2, ARHGDIB, CYBA, RGS19, SH3PXD2A, HLA-DQB1, DKK3, WTAP, LAMA3, MAF, UTRN, SPPL2A, ARPC1B, NCOR2, PELI1, SOX9, ADGRF5, RALGPS2, TMEM123, REX1BD, AQP3, PTPN11, RESF1, CSTA, GMDS, LEO1, SERPINB6, SLC16A3, DSC3, AQP5, TCF4, SPCS3, ASAH1, ITGB4, IER3, THBD, NUSAP1, HLTF, CTSG, PTPRZ1, CXXC5, SH3BGRL3, CAV1, PPP1R18, SNRPD3, PRRX1, PER1, CAMSAP2, SRRM2, TM4SF18, RBM17, SLC25A37, KRT15, TMEM160, CD248, CCDC69, TAF7, MMP10, CDK2AP2, CD72, EGR1, KRT16, PLA2G7, LHFPL6, RPL41, CR2, PKP3, MLLT6, ADGRG1, SRGN, CLEC14A, SOX2, IRF1, YPEL5, C1orf162, LY6D, TMSB10, PGF, H2BC5, NFIB, MFAP2, SEC61G, BATF, GLTP, NBL1, HLA-C, SLC38A11, TIGIT, RGS11, SPINK5, SEPTIN6, PPIA, B2M, SPTBN1, PTTG1, MXD1, PRH2, DDX51, ARL4A, ROBO4, SLC11A1, GNAS, HSPG2, NR3C1, SLAMF8, PPIG, ACTR3, TPT1, MAFB, LAMC1, SFRP2, IFI27, RNF130, GPSM3, PDGFRB, HSPA1B, HEBP2, EIF3A, PYCARD, AMD1, FADS2, RPL29, HSPD1, LGALS1, BNIP3L, RNASET2, CALM1, SLC2A1, MCAM, RHOBTB3, RPS16, SUB1, RNASE6, CXCL1, AHSA1, ITGA5, TK1, CTTNBP2, IER5, KTN1, FOXP1, KCNA5, AIF1, IGFBP2, RPL37, CALM2, KRT14, TOB2, MXRA5, MANF, MYLK, SSBP1, RPS6KA2, EIF5A, CHD1, ATF3, F3, HS3ST1, RDX, MIEN1, FOXQ1, FER, KLK10, COPS9, IFI44L, SUN2, NUMA1, BHLHE40, BMP2K, IL2RA, FNBP1, MT2A, TREM2, PAK2, JPT1, RPL37A, IFT25, S100A11, RGS18, FOXO1, M6PR, SCNN1A, GLUD1, ARF6, ZMIZ1, TPX2, IFIT3, CDH11, CARD16, APCDD1, PSMC4, PRNP, IL1RN, PTGS1, RAB27B, DIAPH1, CPM, PDIA4, TMEM40, AEBP1, EVPL, MIF, RIMKLB, WNK1, RNASE1, GINM1, PML, MAP3K13, NME1, FKBP10, CTSA, DNAJA1, HEG1, CA2, HSD17B12, BMPR2, RGS13, HADHA, ATP5PD, DSG3, LILRB4, PPP1R15A, SF3B1, REL, SREK1IP1, TGIF1, RPS3, CCT3, IL13RA1, CDKN1A, VSIR, RBP1, KIT, KCNK1, CHURC1, RASSF4, MMP13, IKZF3, RPS25, AGR2, FPR3, PRPF6, CCND2, BTK, RALB, CALML3, WAC, SLC25A3, FAM133B, NDUFA3, TNRC6B, RPS26, S100A10, SLC38A1, ECM1, EIF4A2, MLPH, FLT1, RPS18, LIPA, SLC38A2, LTF, MS4A1, BANF1, WDR1, CFL1, MCFD2, ATG3, CLNK, USP8, LGALS12, AKIRIN2, SYNPO, CLSTN1, ENG, NAP1L1, MUC1, NAP1L4, CCNI, BLOC1S1, VIM, ATP6V0E1, NSD3, RPL18, BMAL2, PDLIM5, LSP1, LAIR1, RPL27A, XPNPEP2, SIRPA, TANK, TSHZ2, SELENOK, LUM, ID3, INSIG1, PDIA3, RAB31, TXNDC17, SLC18A2, PPDPF, AKAP5, STMN1, GIMAP7, HAVCR2, LMO2, KRT13, C8orf33, SYTL2, SLC50A1, RAB27A, SMC6, CD96, EPB41L4A, ZMYND8, PDPN, NOP56, TNC, RPL22, ITGB5, UBE2H, APOL1, RAC2, SNRPB2, FCER1G, SHTN1, ZFAND2A, PRSS22, CSKMT, ITSN2, DTX2, CAVIN3, DMKN, MT-CO2, STATH, SERPINB9, GLIPR2, ATP6AP1, RGS14, RPL3, CBR1, ATP5IF1, YWHAH, CTNNA1, RGS12, CXCL9, CMTM6, PLLP, TTC1, HYAL2, IL10RA, ATRX, APOL2, CLDN5, ATP11B, ELF3, NIBAN2, UBE2L6, KRT71, FCGR3A, GSTK1, CFAP97, ABCG1, ESRP1, RSAD2, BACE2, TUBB1, SMC4, FBP1, ASPH, CLEC5A, MYL6, SARAF, RHOJ, ZC3H15, FSCN1, DUSP6, THBS1, LRRFIP1, RCN3, SMAD1, PLEKHF2, GNG2, CD2, HSP90AB1, AREG, HOOK3, GPBP1, HDLBP, RPS5, SPOCK2, PTPRF, IGF2BP2, KMT2E, LMNA, ANXA2, TACSTD2, PLIN2, MEF2A, CYC1, UBC, PPP3CA, ATF5, SPATS2L, LIMD2, KLHL24, LAG3, ZEB1, FTL, CXCL16, HLA-DPB1, NAA38, CDC42SE2, GPC1, TMPO, TGM2, DDX52, PLPP2, HLA-B, PHLDA2, MIA, S100A8, PNPLA2, ARB2A, RPS29, RCN1, MT1F, TENT5C, GPX1, PEA15, DDX17, JAK1, EIF4A3, ICAM2, CFLAR, MACROH2A1, JUN, SOCS3, CAPNS1, CAV2, KDELR2, LTB4R, NUCKS1, APOC1, HLA-DMA, ADM, NHSL2, GADD45A, RPL23A, NHERF2, CWC15, RPL5, S100A16, LST1, RPL38, BCL2L1, TUBA1A, CCN2, SMARCA5, ABI3, PLEC, RPS2, HLA-DQA1, MIER1, IGFBP3, PCMTD1, PSAP, RPS15, FAM111A, GPX4, RAMP2, UBAP1, TPI1, WSB1, TAX1BP1, MEF2C, MRPL12, ATP2B1, FCGR2A, FDCSP, MARCKS, FTH1, RPSA2, PRDX4, TCEAL4, SOX18, CD3G, BRK1, BRI3, IQGAP2, SLC31A1, DHCR24, AKAP9, NDUFB4, NOP58, PTPN13, MGAT1, OTUB1, SDCBP, ADGRE5, SAMD9L, FAM162A, BASP1, BTG3, TNFAIP6, ITGA2, ISG15, MRPL51, FUS, LPP, RAB11FIP1, DIO2, ANAPC16, SREBF1, PTAFR, RPL8, H2AC8, IGFBP5, CHMP1B, THBS2, MNDA, SFN, CKAP5, AZIN1, LCP2, GAPDH, TAOK3, LGALS9, SERPINE1, GPX2, LY6E, LPAR6, TIPARP, MT-ND4, CAST, KRT6B, CELF2, DMBT1, NMT2, TLN1, SERPINB5, LYZ, SAA2, LGMN, RPL26, TXN, KIAA1143, LYPD3, FAU, PAIP2, SLC15A3, TNFAIP3, RIPK4, CD68, ARHGAP15, ELL2, SRSF10, SLC7A7, GOLGA8A, ATN1, H3-3A, PLXDC2, OAS1, SAMD9, DBI, IL3RA, FOSL2, CBX3, NECTIN4, KRT5, RDH10, RGS21, IL7R, PLXNB2, TXNRD1, SPG21, EIF6, HLA-DRB1, RBBP6, EDN1, APOE, HECA, IL1B, LAMC2, PALLD, AHCY, SAMSN1, CYYR1, PTPRC, DDX3X, CSDE1, IGFBP7, AKR1C1, COL4A2, RBM47, CAVIN1, SMAP2, GOLGB1, NUB1, DUOXA1, ELOVL1, RTF1, CKAP4, EMB, TP53BP2, RHOQ, CAPN2, GBP2, FKBP3, H1-0, DNAJB11, SCARB2, SUMO2, GRAP2, EIF5AL1, HERPUD1, GZMB, EMP2, RPS9, GATA2, HSP90AA1, CCDC50, TPSD1, SURF4, HOOK2, PTOV1, ARPC4, RBPMS, HCST, SIGLEC10, ECSCR, ATP6V1B2, DDAH2, CNRIP1, DERL3, MBNL1, PIP4K2A, NFKBIZ, GRN, CRISPLD2, ADAM15, RFC1, ACTB, PTGS2, SERTAD3, CDKN1B, COX6C, S100A4, YBX1, PRAF2, GJB3, CCR7, RBMX, TNFSF13B, INHBA, CD63, NUCB2, CAPN11, OAT, LILRB1, LRP1, TIMP1, CLTB, GBP5, RPS20, ITGB8, TOB1, PTPRA, UQCRH, STC1, DYNC1I2, DNAJC8, EPAS1, SH3BGRL2, IL1R1, DAZAP2, SPRR1B, GUSB, GPR15LG, TECR, CLDN7, ROCK2, DSC2, NOL8, CTNND1, NEDD9, ARID5B, MSN, S100A9, UGCG, APBB1IP, HSP90B1, RGS2, SIVA1, ZC3H12A, DUSP1, MTIF3, PDCD4, KRT82, SH3KBP1, PSMD8, DUSP21, SPCS1, MT-ND3, NECTIN2, ELAPOR1, TSC22D2, TUBA1B, COL5A2, PRSS3, MDK, CHD2, CHMP2B, BANK1, SATB1, FAM114A1, IL4I1, CD4, IL6ST, CACYBP, MYO1F, CSRNP1, RBPJ, ELF2, SRRM1, MMP12, RNF145, SERTAD1, QSOX1, SPRY1, PODXL, MRPL47, LMAN1, ATP5MC1, HLA-DMB, S100A14, ARPC2, COL15A1, TAGLN, H3-3B, SMCHD1, COX7A2, PIGR, PITX1, ATP5MF, RAB10, LAMB3, SNX31, OSCAR, AKR1A1, CCL3L1, SVIL, HSPA8, SYF2, MGST2, GPNMB, ISLR, MRPS12, WFDC2, LSR, MT-CYB, ACAP2, NET1, MZB1, TMEM154, SH3GLB1, PDLIM7, GNG12, RPS19, ATAD2, RPLP1, NSMCE1, CPE, TNIP1, TSC22D1, RIF1, CLIC4, HNRNPUL1, IRF6, RNF19A, PLPP3, PRDX6, RHOB, PRDM11, ACVRL1, TAX1BP3, COL6A3, COX7B, SERPINB1, PARP4, PKIB, TCEAL3, LCK, PDLIM4, DLGAP5, SOD2, DEDD2, S100A1, PHLDB2, FOXC1, UBB, EIF3K, RORA, SLC31A2, SLK, CKS2, SERPING1, NDUFB2, CASP4, PCDH17, DPYSL3, TMOD3, LTB, ARL6IP5, CXCL11, PROM1, MRC2, H2AZ2, RHCG, TPR, MTDH, SNRPF, MT-CO3, ZNHIT1, ANXA3, FAM107B, SRSF2, IFIT1, COL4A1, CD99, SEC62, CD27, NOP53, SEPTIN7, CLIC1, RGS5, OPTN, CLEC7A, TMEM176B, LAMP3, FKBP1A, RNF7, NREP, OSBPL8, UXT, CKLF, SLC8A1, FMNL1, BUB3, PLEKHB2, PRELID1, FCGRT, ASS1, ATP1B1, PFDN1, SYAP1, DSE, LMO4, RPL36AL, BAIAP2L1, ELF1, ANP32E, PDLIM1, PTPN7, TSPYL2, CCL20, CST3, ITPRIPL2, C3, SHOC2, DAAM1, GRB10, MSR1, TUBB4B, SYK, MRPL33, ATP6AP2, MX2, CPNE3, CREG1, COTL1, ABRACL, LGALS7B, HPGD, TFEC, RPS21, TMSB4X, CTSD, BOLA2B, CHCHD2, PPIF, UBE2E2, GRB2, KLF10, RYBP, CTR9, CD2AP, CD28, ACKR1, FEZ2, UQCRC1, HBP1, COX7C, VAMP5, EIF5, NR4A2, IER2, CYRIB, MAGED2, BCAP29, GNLY, ADIRF, SSR3, VKORC1, H2AJ, XIAP, UACA, APOBEC3C, RALA, RHOH, PRRG4, CHMP4B, DUT, WARS1, CALB2, ESAM, APOBEC3G, RAB11A, SELE, HINT1, SFT2D2, KLF6, PRCP, CAVIN2, HDC, SPARC, DPYSL2, HBEGF, TCF25, YWHAG, EIF1, TMEM258, BCL11B, ODF2L, PLAC8, ADGRL4, RAI14, CD34, PRDX1, SCD, YWHAB, EFEMP2, SSR1, PMAIP1, SELENOP, ERO1A, HILPDA, SLAMF7, HMGN1, MTUS1, TMBIM6, PLCB1, CXCL2, DNAJC1, HDGFL3, TM4SF1, TRMT112, PSIP1, CXCL10, ADAP2, RPL9, CENPE, LAP3, KRT81, PTPN22, VPS35, TRIM29, NUAK1, LARP7, CALU, EPCAM, TFAP2A, HLA-F, RGS1, RAP1A, ANKRD10, COXFA4, RPL21, MYCT1, ATP6V1G1, CEP55, TUFT1, EFNB2, KIF2A, MMP1, SLC2A3, CIRBP, CYSTM1, MMP2, SOX12, ELK3, SLC12A2, DHRS7, NAMPT, BNIP3, SEL1L, USP1, H2AZ1, DNAJB12, RPS27L, MMRN2, TNFRSF9, GUK1, FBXW7, GPR65, CALD1, BCL2A1, OVOL1, PRDM2, IFI6, PDE4D, SLFN5, PSMA7, BTG2, NDUFS8, FOS, VASP, RPL10, SH3BP5, SWAP70, SPRR2A, HAPSTR1, ALYREF, SPRR2D, ICOS, NCOA7, C1QA, CD79A, SEC14L1, SERF2, DUSP12, P4HB, CLK1, STAT1, CDH5, CLDND1, ARHGEF6, GDI2, CDCP1, FAP, NCOA3, BLOC1S6, MED13, SNRPG, ITGB2, STOM, MAP2K3, KDELR1, CCAR1, PSMB1, CD37, BAG3, MT-ATP8, CD14, YEATS2, CD86, SERBP1, PLXDC1, NTM, HNRNPC, ACAP1, EMP3, RPL23, CCDC137, IRF2BP2, UBE2C, ATP5PB, FERMT1, GCSAML, UBA52, OST4, RPL31, CEBPB, RUNX3, CPVL, ENO2, ITM2B, RPS23, TPM1, RAB32, HSPA6, AHNAK2, ITIH5, ARHGAP25, DUSP16, PRDM1, EZR, IL2RB, CCR1, MFAP4, RPL30, RPL6, RPL7, YWHAZ, PPIB, CMTM3, NSRP1, SFPQ, SKAP2, YY1, MYL12A, GADD45G, CTTNBP2NL, EFHD2, CAP1, LXN, NTS, LCP1, RPL27, MZT2B, AKNA, PHF3, PRPF38B, H1-3, CHN1, IFITM2, WWTR1, POLR2A, RBFOX2, UBE2S, MMP11, CDV3, MCL1, OLFML3, CD84, GLIPR1, TPM4, RPLP0, RPS15A, BIRC5, DUSP10, RNF13, ARL5B, FKBP11, CDC42, TPM2, EPHA2, DDIT4, RPS11, CCL5, KRT17, SOX4, UBTF, SERPINF1, SVIP, U2SURP, IKZF2, CCDC88A, FGFBP1, EFNA1, OGFRL1, ZBTB11, ARPC5, KDM6B, CD93, PLAUR, C12orf57, EBAG9, NDRG1, KRT19, PARL, NNMT, ANXA5, JUNB, GZMA, MCTP1, GSPT1, USP15, C11orf58, LIMA1, GREM1, PTTG1IP, SPCS2, METAP2, PABPC1, IFRD1, FBXO32, TMEM204, CCDC85B, CD3E, ALDH2, TIMP2, AKAP1, ANKRD22, UCP2, NCKAP1L, ACTG1, TNFRSF1B, CPEB4, BMP1, SPP1, TYMP, SNX9, SOD1, UBE2D3, NARS1, LDHA, KLF4, FLOT1, CYBB, PLP2, KRT8, GABARAPL2, ZC3HAV1, CTHRC1, AP2S1, NOTCH3, RABAC1, KLF3, C11orf96, SORBS2, PRKCB, GLA, PLEK, RGCC, UBE2J1, GNG11, ATP6V1F, BZW1, DIPK2B, GMFG, SPRR1A, TXNIP, CD8A, MKNK2, SPINT2, MOB1A, BPIFB1, IL32, ARHGAP18, COX7A1, ID1, FN1, PIM3, CNTRL, JUND, RPL36, RPL10A, CXCL13, ZNF639, KDM2A, NOTCH4, PIM2, SH2D2A, ABHD2, DUSP11, LAMA5, DYNC1LI2, SMIM14, POMP, DCUN1D1, CHORDC1, CKAP2, PECAM1, HMGN3, RARRES2, TSC22D3, MFGE8, PYURF, PPP2R5C, CFH, SNRPD2, PIK3R1, ELOC, ZC3H12D, NIBAN1, UGP2, BTG1, ANKRD36C, PHB2, LILRB2, SPARCL1, BLVRB, INSR, MAP4K4, CCL3, PPP1R14B, COL3A1, TERF2IP, EIF2S2, CCL4L2, PLXND1, PA2G4, DNPH1, DYNLL1, RTKN2, SEM1, MS4A6A, KRT7, TIMP3, RHOA, CD3D, COL5A1, SCGB3A1, TMBIM1, TCN1, COL7A1, TPSB2, NCOA4, MRPS18B, PRPF40A, LAMB2, FOSB, ADAMTS2, NPEPPS, SAT1, SLC6A8, BGN, CNOT6L, PRMT2, ANTXR1, TGFB1, FXYD3, BIRC3, MYO1B, LY6K, DUSP23, SRSF7, BFAR, RAB25, GSN, FOXP3, ZFP36, ASPN, PKP4, F11R, MICOS13, COX8A, STARD7, MMP7, SLCO2A1, EPSTI1, SPRR3, TCEAL9, UBXN4, ATOX1, CLDN4, CST7, RARRES1, SLIRP, ACTL6A, SLC34A2, EEF1B2, AP1S2, HMOX1, TNF, YTHDC1, MARCKSL1, ITGA6, WDR83OS, MGLL, KLF5, PBXIP1, WASF2, SEPTIN11, ATP5MJ, TMEM79, PI3, ARHGAP29, PRKACB, GPR183, GTSE1, APLP2, ATP5MG, MEF2D, CD151, PDCD5, SYNE2, GK, MFSD1, RFLNB, MMP21, FGFR1OP2, PPP1R2, SERPINB13, FPR1, TPP1, FLNB, CD52, CALM3, PTPRB, REXO2, HLA-E, MAP1LC3B, CLEC12A, SF1, SAA1, FCHO2, GM2A, ACTN4, FERMT3, CTNNB1, EID1, GPI, ASAP1, GJB2, CD46, PTHLH, SGK1, PRDX5, LGALS2, CXCR4, ACTR2, RAMP3, PLD3, SRP14, ATP1B3, DDT, DNAJB9, TBC1D4, COL8A1, AHR, PTMS, RPLP2, ETS1, RASSF9, CUTA, XPNPEP3, CLEC2D, C1orf54, KRT6A, EXT1, TUBB, RB1CC1, RPS4X, CADM1, PTPN6, NR4A1, VDAC2, STAM, NFE2L2, PRXL2A, RPL35A, MLF2, DYNLT1, TNFAIP8, ASPM, MYADM, HLA-A, ADAM12, PGD, CLPTM1L, C5AR1, SLPI, RPL32, RPL35, SNX2, RPL34, IGSF9, ODC1, PHF20, SLC2A12, FXYD5, H1-10, FBN1, DDX24, PARK7, ENO1, SERTAD2, ATP5MC3, CPA3, CREBRF, VCL, C1QB, PLAU, VPS13C, CTSK, TAB2, COL6A1, PREX1, ANGPT2, MITF, SERINC1, TBCB, HCLS1, PHACTR2, HNRNPL, MAOB, SNRNP27, LAPTM4A, TMEM59, COMT, CMIP, CD81, DDX5, VCAN, ANP32B, TMEM50A, EMILIN2, DEK, PMP22, EHD2, RAP2B, MT1X, MT-ND5, ZEB2, GATA3, HTRA1, ITPR2, KLF9, CEBPD, ACBD3, DST, RPS27, FCGR1A, MT-CO1, MAPRE1, JUP, TJP1, SLC2A11, FERMT2, ERBB3, DAD1, ARLN, FYN, MXRA8, ZBTB1, PPM1G, SAP18, CD9, LPIN1, ITGA1, A2M, HMGA1, STING1, CD59, RHEX, G3BP2, RBM39, SERPINE2, C1QC, SERPINB2, P2RY13, F2R, HSPH1, PGK1, NFIC, TSPAN12, MACF1, EIF5B, ANXA11, CEBPG, CD74, MESD, ZRANB2, TNFSF10, MLEC, FRG1, CTSH, LAMB1, MS4A2, TMEM255B, ZBTB43, ATP2A3, FLNA, VSIG4, ARRB2, FIS1, SDC2, RPL11, IL33R, PRR4, PMEPA1, PRKCSH, CD83, SKAP1, HSPA4, GIMAP4, GABARAPL1, SPECC1, SPTY2D1, WDR26, DAPL1, MYL9, STK4, ZFP36L1, ARID4B, RPL19, NOP9, CMA1, CDK15, FSTL1, PCBP1, HLA-DQB2, PSME1, RAD21, ATP5PO, PHLDA1, CTSZ, RUNX1, SMYD3, PTBP1, MRC1, HP1BP3, ROMO1, RPL13A, PPL, RHOG, COL10A1, RAC1, EPC1, STAT3, PTTG1IP2, LACTB, CNN3, ALOX5, MPZL2, GADD45GIP1, SACK1A, INTS6, XBP1, PLAAT4, PGM2L1, UBE2K, LGALS3BP, COX6A1, PNRC1, ARMH1, CXCL17, ZNF217, HSPE1, CAPG, DNAJC3, ANXA1, GLO1, NUP62, PDE4A, THY1, RPL24, SUCLG1, HLA-DRA, MMP14, OLFML2B, MYO1C, DCXR, PSMB9, CD69, TRIR, CD53, TENT5A, TRA2B, STMP1, SP110, ALOX5AP, TKT, SERPINH1, RPS12, MALT1, TESPA1, EEF1A1, RPL18A, CTNNBL1, TSPAN13, YWHAE, RPL22L1, IQGAP1, CRBN, ERRFI1, BST2, NUFIP2, CHD3, SMC2, GGT5, ARHGAP1, DNAJB6, CP, SON, MAP1B, MT1E, RPSA, HEXIM1, HLA-DPA1, GLUL, MORF4L1, RPL15, H1-2, KRT18, PIGQ, CD44, S100A2, FRMD4B, POLR2L, PTP4A2, TYROBP, LEPROTL1, HSPB1, SEPTIN9, ICAM1, IFITM1, ATP5F1D, CD22, BEST1, CYB5R3, HNRNPU, DDR2, PLSCR1, CCNL1, CSTB, COL1A2, CYLD, HMGB2, MGST3, TFRC, SERP1, PHF14, ZNF106, JAML, CSF1R, MGP, ZFAND5, SERPINB3, ALCAM, CCN1, ENTPD1, LDB2, LAX1, EFNB1, CYTIP, RRBP1, CLU, MX1, NR2F2, VWA1, AKAP12, RASA2, SKIL, WDFY4, ANAPC11, RPS27A, HPGDS, GBP4, RPL28, SYNGR2, MAP4, MUC5B, TNFRSF1A, RND3, CEP350, STK17B, MRPS6, ZBTB20, MYH9, THOC2, RPL4, SSR4, POLR2B, VAMP8, RAB5C, EHD4, TTLL7, NENF, GLS, SLC25A6, IDS, VWF, PTMA, IGFBP4, TMEM147, ITK, SNX3, TGOLN2, ARF4, PSENEN, GBP1, COL1A1, NRP1, ATP6V0B, VEGFA, DUSP4, BEX3, COL17A1, GIPC1, S100A6, PLIN3, AZGP1, NDUFA12, LTC4S, AP2B1, EVL, OGT, SFRP4, DNAJB1, NASP, IFITM3, EZH2, LAPTM5, SERPINB11, CXCL14, PTGES3, RPS28, FHL3, RHOC, PUM3, FAM177A1, TRA2A, SERPINB12, CRIM1, NUPR1, DSP, CD48, SLC43A3, TMEM176A, VDAC1, CAPN1, CAPZB, ACTA2, PDCL3, FILIP1L, PRF1, MRFAP1, OSTC, GPRC5A, CRTAP, PDZK1IP1, GOLM1, TGFBI, EIF4G2, HNRNPK, OAZ1, APLNR, CTSS, SH3BGRL, DNAJC9, GNG5, TNFRSF4, GRINA, TMC5, NDUFB9, EML4, ARFGAP3, FKBP2, LPCAT2, WIPF1, TXN2, ID2, ATF4, MYO10, PKP1, PDE4B, KIF20B, CRACR2B, HEXB, TBL1XR1, CXCL8, SDC4, ITM2C, H4C3, PAK1, FBLN1, LTBP1, ANXA6, CCL28, SULF1, P2RX1, EMP1, USP12, DNMT1, LAMA4, HIPK2, MIS18BP1, UPF2, TPM3, RTN4, ARPC3, GLRX, IL1R2, LGALS3, EHF, TRIB1, ARHGEF1, B3GNT5, COL12A1, G0S2, HCK, LIMS1, PLEKHA5, APP, HES1, KDR, RANBP2, LDHB, LYN, NDUFB11, PRSS23, RACK1, SQSTM1, PSMD2, ZCRB1, FRMD6, PTPN1, NCF2, RPS8, CTSL, TMPRSS4, PIM1, SEPTIN10, FGL2, EGFL7, DCN, PLXNC1, FYB1, TMED3, PFDN5, ACP5, SLC3A2, ARRDC3, NDRG2, CCDC80, TPSAB1, YBX3, ITM2A, C19orf33, TSPO, TOP2A, ROCK1, SRI, LGALS7, FCGR2B, LITAF, POU2F2, TAPBP, LBR, UBE2B, FCRL5, RPS24, ERLEC1, CNN2, CCL4, CRLF3, TNKS, IL2RG, TNFRSF18, RAN, FOLR1, ETS2, PON2, A2ML1, RPS14, FBL, RPS3A, FABP5, RPS7, NDUFC1, PPFIBP1, SLC43A2, NFIX, RGS10, CTLA4, HNRNPR, LAIR2, SLC26A2, SELENOW, PLEKHO1, CD82, CCNL2, HMGN2, KMT2C, KCTD12, S100A7, COXFA4L3, ISG20, PRP4K, DSTN, C1R, TES, ADGRE2, KLF2, NPC2, RPS6, DUSP5, LYL1, IGSF6, UPP1, ECE1, CBX4, ZFP36L2, ATP6V0D1, DNAJC19, CNDP2, YME1L1, KMT2A, SDF2L1, SET, ZG16B, ELOVL5, COL6A2, PLVAP, ACTN1, NFKBIA, IFI16, NOSTRIN, DDR1, MMP9, DIPK2A, GSTO1, HNRNPH1, PPP2CA, PKM, UPK1B, CRIP2, NICOL1, TNFAIP2, GOLGA4, GNS, CPNE5, TACC1, CORO1A, NSA2, RPL13, NDUFB5, ERG, COMMD6, LTBR, HEY1, ACSL4, TGFBR2, SEC11C, HMGB1, PEBP1, BRD2, ZYX, MAF1, ZC3H13, ARL4C, ECH1, LUZP1, ENAH, DUSP2, PDP1, MYC, PLK2, USP53, XAF1, STK38L, KRT83, PXDN, GNPTAB, MAL2, RNF213, ITGB1, LCN2, AQP1, ADM2, ST8SIA6, SSB, KYNU, PPA1, PTN, BBLN, SMAP1, DDX3Y, GSTP1, CARHSP1, SYTL3, PTEN, ING2, SPI1, OCIAD1, COX5B, CALCRL, ATP5F1E, HSPA1A, OAF, CKB, VWA5A, SPON2, ABCC5, CTSC, ATP5F1B, POSTN, NINJ1, ATP5MK, CREM, WNT5A, S100B, SLA, CAMK2N1, MALL, IKZF1, RPL14, BAZ1B, ITGAX, LAMTOR4, MS4A7, MARCHF1, ITGA2B, TCP1, MT-ND4L, GARRE1, IRS2, NDUFA1, KLF13, SPATS2, MKI67, PSMF1, MT-ATP6, WNT7B, VMP1, ATP5PF, AKR1C2, ANKRD12, RALY, LDLR, HNRNPA2B1, ARL6IP1, SCAF11, STK17A, SAMHD1, DNAJC15, EMCN, SPTAN1, ATP5ME, RGS22, NFE2L1
